Paper: PMC7875904
Gene lists read by software from the paper's tables and supplementary files (Rummagene). Names were converted to human gene symbols, whatever the organism studied; row order is not kept.

Column: JCMM-25-1394-s007.xlsx-F_-_DNA_methylation-SYMBOL_2
Caption: cells (hESC) as controls 24 , 25 , 26 , 27 , 28 (Data **S1A‐E**)  Data S1  Click here for additional data file
Genes (282): ABCG2, ABHD14A-ACY1, ACKR3, ADAMDEC1, AFP, AGMAT, AGT, AHSG, AKAP12, ALB, ALCAM, ALDH6A1, ANKMY2, ANKRD6, APOA1, APOA2, APOA4, APOB, APOC3, APOM, AQP3, ARHGDIB, B4GALT4, BAMBI, BANK1, BCAT1, BCL2A1, BEX1, BIRC3, BLNK, BMP2, BTN3A2, C5, CCDC81, CCKBR, CCL19, CCL21, CCL5, CCL8, CCR7, CD2, CD37, CD3D, CD47, CD48, CD52, CD53, CD69, CD79A, CD9, CD99, CDH2, CER1, CHI3L1, CHST2, CITED2, CKB, CLDN18, CNTNAP2, COCH, COL4A5, COL4A6, CORO1A, COTL1, CR2, CSF2RB, CSH1, CST1, CST2, CST4, CSTA, CTSV, CXCL10, CXCL11, CXCL12, CXCL13, CXCL9, CYP26A1, CYTIP, DDC, DKK1, DND1, DNMT3B, DPPA4, DUSP4, DUSP9, EHHADH, ENC1, ENPEP, ERBB4, ETV1, EVI2A, EVI2B, FAM184A, FBLN2, FBN2, FCMR, FERMT2, FGA, FGB, FGF4, FGG, FLRT3, FMO5, FOXA2, FRZB, FZD7, GABARAPL1, GABBR1, GAL, GATA3, GATA4, GATA6, GBP1, GCNT1, GDF15, GIMAP4, GIMAP6, GMFG, GPC3, GPM6B, GPR18, GPR37, GPRC5A, GPRC5B, GPSM2, GZMB, HAS2, HCLS1, HERC5, HLA-DMA, HLA-DPA1, HLA-DPB1, HLA-DQA1, HLA-DQB1, HLA-DRA, HMGA2, HMGCS2, HP, IFI27, IFI44, IFI44L, IFI6, IFIH1, IFIT1, IGFBP6, IL10RA, IL7R, INSL3, IRF7, IRF8, ISG20, ISL1, ISOC1, ITGB2, ITK, ITM2A, JCHAIN, KCNJ16, KCNK1, KHDC1L, KIT, KLF4, KRT15, L1TD1, LAMP3, LAPTM5, LCK, LEF1, LGR5, LHX1, LOX, LPGAT1, LY75, LYN, MAGEA12, MAGEA2, MAGEA3, MAGEA8, MAN1C1, MBD2, MBNL1, MCUB, MICB, MNDA, MOK, MRS2, MS4A1, MT1E, MT1F, MT1G, MT1H, MT1M, MT1X, MT2A, MX1, NANOG, NCOR2, NEFL, NEK2, NMI, NPTX2, NQO1, NRG1, OAS1, OAS2, P3H2, PAM, PAX5, PCDH7, PDZK1, PLAAT4, PLAC8, PLBD1, PLXNA2, PMAIP1, POU2AF1, POU5F1, PPFIBP2, PRKCB, PRNP, PRPS2, PSMB8, PSMB9, PTGDS, PTGER4, PTPN13, PTPRC, PTPRZ1, RAB17, RAB25, RAC2, RBP4, RBPMS, RGCC, RGS13, RHOBTB3, RNASE6, RNASET2, RNF128, ROR2, RSAD2, RUNX3, S100A8, SALL1, SAMSN1, SCNN1A, SELL, SERPINA1, SFRP1, SFTPA2, SFTPB, SLC1A1, SLC3A1, SLCO2A1, SOX17, SP110, SPOCK1, SRGN, STAR, STAT1, TBX3, TCL1A, TERF1, TF, TFAP2C, TMT1A, TNFSF10, TNIK, TNNC1, TPD52, TRIM22, TSPAN12, TTN, TTR, UPP1, UTF1, VANGL1, VCAN, VEGFA, VIL1, VSIG10

Column: JCMM-25-1394-s007.xlsx-F_-_DNA_methylation-YST_vs_EC_DNA_methylation_up_FC_2_gene_expression_down_FC_4
Caption: cells (hESC) as controls 24 , 25 , 26 , 27 , 28 (Data **S1A‐E**)  Data S1  Click here for additional data file
Genes (20): BCAT1, CD37, CD9, CXCL10, CYTIP, DND1, DPPA4, EVI2A, GPR18, GPRC5A, HCLS1, IFI6, ITK, LY75, NANOG, PLAC8, POU2AF1, RNASET2, SCNN1A, UPP1

Column: JCMM-25-1394-s007.xlsx-F_-_DNA_methylation-Unnamed_20
Caption: cells (hESC) as controls 24 , 25 , 26 , 27 , 28 (Data **S1A‐E**)  Data S1  Click here for additional data file
Genes (22): BCAT1, C5, CD37, CD9, CXCL10, CYTIP, DND1, DPPA4, EVI2A, GPR18, GPRC5A, HCLS1, IFI6, ITK, LY75, NANOG, PLAC8, POU2AF1, RNASET2, SCNN1A, SFRP1, UPP1

Column: JCMM-25-1394-s007.xlsx-G_-_microRNA_YST_vs_EC-SYMBOL
Caption: cells (hESC) as controls 24 , 25 , 26 , 27 , 28 (Data **S1A‐E**)  Data S1  Click here for additional data file
Genes (469): ABCE1, ABCG2, ACSL3, ACSL4, ACTR3, ADA2, ADAMDEC1, ADHFE1, AGFG1, AGTPBP1, AHR, AK2, AKAP12, AKIRIN1, ALDOA, ALG6, ALOX5AP, AP1S1, AP2B1, APP, ARF3, ARFGEF1, ARHGAP45, ARHGDIB, ARHGEF6, ARID5B, ARL4A, ARPC1B, ASPH, ATF3, ATG12, ATG3, ATP5MC1, ATP6AP2, ATP6V0E1, AUH, B2M, BACE2, BASP1, BCAT1, BCL11A, BCL11B, BCL6, BTG1, C11orf21, C1QA, C1S, C21orf91, C6orf62, C8orf44-SGK3, CACNA1A, CAMLG, CAPG, CASP8, CAV1, CAVIN1, CBFA2T2, CCND3, CCPG1, CCR7, CD1D, CD200, CD2AP, CD3D, CD81, CD84, CDK14, CDKN1A, CDV3, CEBPD, CEPT1, CHCHD3, CHST15, CLDN10, CLEC2B, CLEC7A, CLIC4, COTL1, COX5A, COX5B, COX6C, COX7B, CPNE3, CPT1A, CRISPLD2, CRLF3, CRYBG3, CTH, CTSC, CTSH, CTSS, CXCL12, CXCL9, CYB5R4, CYBB, CYFIP2, CYLD, CYP1B1, CYRIA, CYRIB, CYTH4, DACT1, DAZAP2, DCLK1, DCN, DEPTOR, DERL1, DESI1, DFFA, DIMT1, DMXL1, DNAJB4, DND1, DPYSL3, DRAM1, DSE, EBAG9, EFNB2, EFR3A, EHD4, ELK3, ELOC, ELOVL5, ENPP1, ENSA, ENTPD1, EPS8, ERAP1, ERBIN, ERGIC2, ETNK1, EVI2A, EXOSC8, F8, FABP5, FADS3, FAF1, FAM53B, FAS, FCGR3B, FGF2, FGL2, FHL2, FKBP4, FLI1, FLNC, FRAT2, FRYL, FUT4, FXYD5, FYN, G3BP1, GAS7, GBP2, GCA, GCH1, GFPT2, GLIPR1, GLS, GM2A, GPM6B, GPR137B, GRK6, GTF2B, HECA, HERPUD1, HIVEP2, HK1, HLA-DPB1, HLA-DRB1, HOXB2, HPCAL1, HSD11B1, HSPA2, IDH3A, IER2, IFFO1, IGF1R, IGSF6, IL15, IL16, IL2RB, IL6ST, ILRUN, IMPA1, ING3, INPP5B, INPP5D, INPP5F, INSIG1, IQGAP1, IQGAP2, IRF1, IRF4, ITGB2, ITK, ITPR2, JAK1, JARID2, JUND, KAT2B, KAT7, KAZN, KCMF1, KCTD12, KLF10, KLF2, KLF4, KLHL3, KMO, LAMP2, LAX1, LBR, LCK, LDLRAP1, LILRB4, LITAF, LMO4, LSM12, LTBP2, LXN, LY75, LYPLA1, LYST, MAFB, MAP1B, MAP3K5, MAPKAP1, MAPRE2, MAT2B, MBNL1, MBP, MCL1, MDFIC, MED13L, MID1, MORC3, MPC1, MRS2, MRTO4, MTDH, MTHFD2, MTMR9, MTO1, MTOR, MX1, MYC, MYCBP2, MYO1E, MYO1F, MYO5A, N4BP1, NBN, NCALD, NDUFA9, NDUFAF4, NDUFS7, NFE2L3, NFIB, NFIL3, NIPA2, NMT1, NOL7, NPAT, NR5A2, NSA2, NSD1, NSMAF, NXT2, OAS2, OLR1, OPN3, OSBPL8, OSTM1, PAK1IP1, PALM2AKAP2, PAQR3, PARP12, PARVB, PCBP2, PCSK5, PDGFA, PDLIM1, PDPN, PHC1, PHKA1, PHLDA3, PIK3CD, PITPNC1, PLAAT3, PLAAT4, PLAC8, PLAT, PLCB4, PLEKHB2, PLS3, PLXND1, PMAIP1, PNISR, PNRC1, POLR3G, POU3F1, PPAT, PPP1CC, PPP1R2, PRKCA, PRKCB, PRKX, PRODH, PRPS2, PRUNE2, PSAP, PSIP1, PSMB9, PTGS1, PTP4A1, PTPN2, PTPRE, PTPRO, PTPRZ1, PYCARD, QKI, RAB31, RAB3GAP1, RAB40B, RAB6A, RABAC1, RABGAP1L, RAP1A, RASL11B, RASSF2, RB1CC1, RBM38, RBPJ, RBPMS, RCBTB2, RESF1, REST, REXO2, RFTN1, RGL1, RHOQ, RIF1, RMND5B, RNF125, RNF138, RNF19B, RNF38, RPA2, RPS6KA1, RPS6KA2, RRAS2, RSU1, RUBCN, RUNX3, RWDD1, SAMD4A, SAMHD1, SAR1B, SCML1, SEC14L1, SEC63, SEMA6A, SEPHS1, SERINC5, SERPINB1, SERPINB9, SESN1, SH2B3, SHFL, SIGLEC1, SIRPA, SIRT1, SLA, SLAMF1, SLC1A4, SLC23A2, SLC25A12, SLC25A16, SLC25A32, SLC2A1, SLC31A2, SLC38A1, SLC38A2, SLC66A2, SLC7A1, SMARCA2, SNAPC5, SNX10, SNX11, SNX2, SOD2, SOX2, SP110, SPAG9, SPOCK2, SPTBN1, SPTLC2, SRM, SRSF7, STK38L, STOM, STX7, SYT1, TACC1, TAPBP, TBC1D2B, TBC1D4, TBC1D8, TBCD, TCEA1, TCF4, TDO2, TEAD4, TERF1, TES, TFAP2C, TFCP2L1, TGFBR2, TGM2, TLR1, TMEM87A, TMT1A, TMX4, TNFAIP8, TNFRSF1B, TNFRSF9, TNFSF10, TOX, TPD52, TPST2, TRIB1, TRIM14, TRIM2, TRIM38, TRIM8, TRPM2, TSPAN13, TXNRD1, UBE2B, UBE2G1, UBR2, UBR5, UGCG, USP32, USP6, USP7, UVRAG, UXS1, VAMP1, VASH2, VCAM1, VOPP1, VSIG10, WASF2, WDR44, WIPF1, YIPF4, YRDC, ZBTB20, ZBTB3, ZCCHC2, ZEB1, ZFAND5, ZMYND8, ZNF277, ZNF394, ZNF492, ZYX

Column: JCMM-25-1394-s007.xlsx-G_-_microRNA_YST_vs_EC-SYMBOL_1
Caption: cells (hESC) as controls 24 , 25 , 26 , 27 , 28 (Data **S1A‐E**)  Data S1  Click here for additional data file
Genes (998): A1CF, ABCC6, ABCD3, ABCD4, ABHD11, ABHD4, ABL1, ACAA1, ACBD3, ACIN1, ACKR3, ACP1, ACP6, ACVR1B, ACVR2A, ACVR2B, ACYP1, ADAM10, ADAMTS3, ADGRG6, ADM, ADNP, ADO, ADORA1, AFP, AGBL5, AGMAT, AGPAT1, AGPS, AGRN, AGT, AHCY, AHNAK, AIFM1, AKAP9, AKR7A2, AKT1, ALCAM, ALDH18A1, ALDH1B1, ALDH6A1, AMACR, AMMECR1, AMOTL2, AMT, ANGEL2, ANGPT1, ANGPT2, ANK3, ANKRD17, ANKRD6, ANP32A, ANXA4, AOX1, AP1M2, AP3D1, APBB2, APC, APEH, APEX1, APH1A, APOA1, APOB, ARCN1, ARF1, ARF4, ARFIP2, ARHGAP24, ARHGAP26, ARHGAP5, ARHGEF40, ARID3A, ARID4B, ARL3, ARMC8, ARMCX6, ASAP2, ASTN2, ASXL1, ATP13A3, ATP1A2, ATP1B1, ATP2B1, ATP5F1A, ATP6AP1, ATP7B, ATP9A, ATRN, ATRX, ATXN10, ATXN7L3B, AURKA, AUTS2, B4GALT4, BAMBI, BCAP31, BCL2L2, BCR, BEX3, BLTP3B, BMP2, BPHL, BPNT2, BPTF, BRCC3, BRD1, BRD3, BRWD1, BSPRY, BTBD3, BZW1, C1orf115, C2CD2, C5, C6orf120, CADM1, CALD1, CALM2, CALM3, CAMK2N1, CAMSAP1, CANT1, CAP2, CAPN7, CASD1, CASK, CASP6, CBFB, CBR4, CBX5, CCDC81, CCDC92, CD151, CD34, CD46, CD63, CDC25C, CDC42BPB, CDCA4, CDH2, CDK1, CDK18, CDK4, CDS2, CELSR1, CENPB, CEP170B, CEP55, CERK, CERS6, CETN2, CGRRF1, CHD4, CHD7, CHKA, CHMP2B, CIDEB, CITED2, CKAP4, CLASP2, CLDN18, CLDN3, CLDND1, CLK2, CLSTN3, CLTC, CMTM6, CNDP2, CNNM2, CNTNAP2, COL13A1, COL4A1, COL4A2, COL4A5, COL4A6, COL9A2, COMMD4, COX17, CPD, CPE, CPN1, CPNE1, CPS1, CRABP2, CRAT, CRCP, CREB3L2, CRELD1, CRNKL1, CRTC3, CSE1L, CSNK2A1, CSNK2A2, CST1, CST4, CSTPP1, CTNNBL1, CTNND1, CTPS2, CTSE, CTSV, CUL4A, CXCR4, CYP26A1, DAAM1, DAG1, DAP, DARS2, DBN1, DCAF6, DCAF8, DCTD, DCUN1D4, DDAH2, DDC, DDR1, DDX52, DECR2, DENND10, DENND2B, DERA, DGCR2, DHFR, DHX30, DHX9, DICER1, DIO3, DISC1, DKK3, DLG1, DLG5, DMD, DMPK, DNAJB2, DNAJC10, DNAJC25-GNG10, DNMBP, DOCK1, DOK4, DOLK, DPY19L1, DROSHA, DSC2, DSTN, DTX4, DUSP12, DUSP4, DUSP6, DUSP9, DVL3, DYNC1LI1, DYRK2, DZIP1, DZIP3, E2F5, ECHDC2, ECI1, EDA, EDEM3, EFCAB11, EFHD1, EFS, EHBP1, EHHADH, EIF1B, EIF2B2, EIF4G1, EIF6, EIPR1, ELF3, ELMO1, EMC3, EMC8, EML1, ENAH, ENC1, ENOSF1, ENPEP, EPCAM, EPHA1, EPHA2, EPHB2, EPM2AIP1, EPOR, ERBB2, ERBB3, ERBB4, ERF, ERG28, ERI2, ERLIN1, ERLIN2, ERP44, ESM1, ESRP2, ETFA, ETS2, EXD2, EXOC7, EXPH5, EXT1, EXT2, EXTL2, F10, F3, F7, FADS1, FADS2, FAF2, FAM162A, FAM174B, FAM184A, FAM20B, FAM86B1, FASTK, FBLN1, FBN2, FBXO11, FBXO2, FBXO34, FBXW4, FDX1, FEN1, FERMT2, FGD6, FGF13, FGFR2, FKBP9, FLNB, FLRT2, FLRT3, FMOD, FN1, FNBP1L, FNDC3B, FOCAD, FOXA2, FOXJ3, FSTL1, FUBP1, FUT2, FZD2, FZD4, FZD5, FZD7, GALC, GALNT11, GALT, GAMT, GAREM1, GATA3, GATA4, GATA6, GATAD1, GATM, GCNT1, GDI1, GDI2, GGCX, GGPS1, GJA1, GLRX2, GLUL, GMFB, GNA11, GNAI1, GNAS, GNPDA1, GOLGA5, GOLGB1, GOLM1, GORASP1, GOSR1, GPATCH2, GPR107, GPR161, GPR37, GPSM2, GRB10, GRHPR, GSDME, GSE1, GTF2A2, GTF2I, GTF2IRD1, GULP1, GYG2, GYS1, H1-0, H2AC19, H2AC25, H2BC21, H3-3B, HABP2, HACD2, HAS2, HDAC6, HDGF, HEXIM1, HHEX, HIC2, HIGD1A, HIP1, HIPK2, HLX, HMGA2, HMGN1, HMGN3, HNF1B, HNRNPA0, HNRNPA3, HNRNPDL, HNRNPH2, HNRNPR, HNRNPU, HOOK2, HOXB7, HPN, HPX, HS2ST1, HSD17B10, HYAL2, IARS2, ID1, ID2, ID3, ID4, IDE, IDH1, IDH3B, IGF2R, IGSF3, IL13RA1, ILF2, ILF3, ILK, INAVA, INF2, INPPL1, IP6K1, IP6K2, IPO4, IPO9, IRS1, ISOC1, ITGA5, ITGAV, ITGB1BP1, ITGB5, ITPRID2, IVNS1ABP, JUP, KANK1, KCNK1, KCNK10, KCNK5, KDELR1, KDELR2, KDELR3, KDM5B, KDM6B, KIF11, KIF13B, KIF16B, KIF3B, KIF4A, KIF5B, KIF5C, KIFBP, KIT, KLHL23, KLHL9, KPNA3, KRT15, KRT222, KTN1, LAPTM4B, LARS2, LDAH, LDOC1, LGR4, LHFPL2, LHX1, LMCD1, LMNB2, LOX, LPGAT1, LRP10, LRP12, LRRC1, LRRC61, LRRFIP2, LSM3, LYSET, LZTFL1, MACROH2A1, MACROH2A2, MAF, MAGED1, MAGED4, MAGEF1, MAGEH1, MAN1A1, MAN1A2, MANEA, MAP2K4, MAP3K4, MAP3K9, MAP4K5, MAPK10, MAPRE1, MARCHF6, MARK4, MAVS, MBD2, MCC, MCFD2, MCM6, MED6, MEIS2, MELK, MET, METAP2, METTL3, MEX3C, MFAP2, MFGE8, MGST2, MIA2, MID2, MIDEAS, MIEF1, MINPP1, MIOS, MKI67, MLF1, MLH1, MLH3, MMP15, MMUT, MN1, MNX1, MOAP1, MOGS, MOK, MORC4, MPZL1, MRC2, MRTFB, MSANTD3-TMEFF1, MSRB2, MSX2, MTA1, MTARC1, MTX2, MXI1, MYH10, MYL9, MYO1B, MYO6, MZF1, NAA35, NAA40, NAA60, NALF2, NARS2, NDRG4, NDUFS2, NECAB3, NEDD4L, NEK3, NEK4, NEK9, NELFCD, NENF, NEO1, NET1, NF1, NFASC, NINL, NIPSNAP1, NMD3, NME4, NME6, NOTCH3, NPC2, NQO1, NQO2, NR2F6, NREP, NRG1, NRP2, NSMF, NT5C2, NT5DC2, NUCKS1, NUDT4, NUMB, NUP133, NUP210, OBI1, OCLN, ODC1, ODR4, OLFML2A, OSBPL10, OSBPL1A, OSBPL2, OVOL2, OXSM, OXSR1, OXTR, P3H4, P4HA2, PACS2, PAIP1, PALS1, PAM, PAOX, PAPSS1, PAQR6, PATZ1, PBRM1, PBX1, PCDH7, PCLAF, PCNX4, PCTP, PCYOX1, PCYT2, PDE4DIP, PDGFD, PDK2, PDLIM5, PDXDC1, PDZRN3, PEDS1-UBE2V1, PEG10, PERP, PEX13, PFKM, PFN2, PGAP1, PGF, PGRMC1, PGRMC2, PHC2, PHIP, PHYH, PIGF, PIK3C3, PIK3R5, PIP4K2B, PIP4K2C, PKIG, PKM, PKP2, PKP4, PLAGL2, PLCB1, PLCE1, PLCG1, PLCXD1, PLD1, PLEKHB1, PLOD2, PLXDC1, PLXNA1, PLXNA2, PLXNB1, PNMA8A, PNN, POFUT2, POGK, POGZ, POLI, POMT1, PON2, PPA2, PPFIA1, PPFIBP1, PPFIBP2, PPIC, PPME1, PPP1R13L, PPP2R1B, PPP2R5E, PPP6R2, PRCC, PRDX2, PRDX6, PREPL, PRKAB2, PRKAR1A, PRKCD, PRKCI, PRKD1, PRKD3, PRMT5, PRPF6, PRUNE1, PSEN1, PSMB5, PSMC6, PTK2, PTPN13, PTPRF, PTPRG, PTTG1IP, PVR, QSOX1, RAB17, RAB4A, RABL2A, RAE1, RAF1, RALGAPA1, RALGAPB, RARB, RBFOX2, RBM23, RBM5, RBM8A, RBMS1, RCN2, RCOR3, RDX, REPIN1, RETREG1, RFK, RGL2, RGPD4, RHOBTB3, RIC8A, RIPK4, RIPPLY3, RNF146, RO60, ROR1, ROR2, RPH3AL, RPL15, RPL29, RPN2, RPP14, RPS6KC1, RRP15, RTCA, RTF1, RTL8C, RUSC1, RXRA, RYK, S100A10, S100A14, SACM1L, SALL1, SATB2, SCAF11, SCD, SCMH1, SCYL3, SDC1, SDC2, SDC4, SEC22A, SEC23IP, SEC61A1, SELENOW, SEMA3F, SEMA4G, SERINC3, SERPINA1, SETD2, SETD3, SETD5, SFRP1, SGMS1, SGPL1, SGPP1, SH3BP4, SH3GLB1, SHTN1, SIK3, SIPA1L1, SIRAL2, SKA1, SKP2, SLC11A2, SLC16A1, SLC19A1, SLC25A13, SLC25A20, SLC25A24, SLC26A2, SLC2A14, SLC2A3, SLC2A4RG, SLC30A9, SLC33A1, SLC35A3, SLC35D2, SLC35E3, SLC36A1, SLC37A4, SLC39A14, SLC3A1, SLC5A3, SLC7A5, SLCO2A1, SMAD2, SMAD6, SMARCA1, SMC4, SNX7, SOAT1, SOCS2, SOCS6, SON, SORBS3, SORD, SOWAHC, SOX12, SOX17, SPA17, SPAG16, SPATA2L, SPATA6, SPATS2, SPG7, SPHK2, SPINT2, SPOCK1, SPR, SPRY1, SPRY4, SPTSSA, SRGAP2, SRP54, SRSF7, SS18, SS18L1, SSBP3, SSR2, ST14, ST3GAL6, STAG1, STC1, STK25, STRN3, STT3A, STX3, SUCLG2, SUCO, SUPT7L, SYNJ2BP, TAF1A, TASOR, TBC1D12, TBC1D16, TBC1D5, TBL2, TBX3, TCAF1, TCEAL4, TCF20, TCF7L1, TCF7L2, TDG, TDRD7, TFG, TFPI, TGIF1, THOC7, TIA1, TIPARP, TJP1, TLCD3A, TLE2, TLE5, TLK2, TLN2, TM7SF2, TM9SF1, TM9SF4, TMCO1, TMED10, TMEM132A, TMEM135, TMEM14A, TMEM14B, TMEM164, TMEM177, TMEM260, TMEM38B, TMEM39A, TMEM43, TNFAIP1, TNIK, TNPO2, TOM1L1, TOMM20, TOP2B, TOR1A, TOR1AIP2, TOX4, TP53BP2, TPBG, TPP1, TPR, TPST1, TRAK1, TRIM45, TRIP4, TROAP, TRPA1, TRPC1, TSKU, TSPAN12, TSPAN3, TSPAN6, TSPYL4, TTC13, TTC3, TTLL5, TTN, TTR, TUBB2A, TUBG1, TUBGCP4, TUFT1, TULP4, TUSC2, TUSC3, TUT4, TYMS, UBA5, UBE2E1, UBE2L3, UBE3B, UBE4A, UBP1, UBQLN2, UCK2, UGDH, UROS, USB1, USP14, USP24, USP3, VANGL1, VCAN, VEGFA, VGLL4, VIL1, VIPAS39, VPS16, WASF1, WDFY3, WDR48, WDR73, WDR77, WLS, WWC2, XPNPEP1, YAP1, YEATS2, YIF1A, YIPF3, YLPM1, YTHDF1, ZBED1, ZBED4, ZC3H11A, ZC3H14, ZDHHC4, ZIC3, ZKSCAN1, ZMYM4, ZNF12, ZNF124, ZNF148, ZNF177, ZNF22, ZNF24, ZNF248, ZNF329, ZNF35, ZNF415, ZNF43, ZNF432, ZNF468, ZNF512B, ZNF516, ZNF544, ZNF551, ZNF629, ZNF768
